Paper: PMC9217540
Gene lists read by software from the paper's tables and supplementary files (Rummagene). Names were converted to human gene symbols, whatever the organism studied; row order is not kept.

Column: DM2022-6410113.nxml--Description
Caption: **Table 5**  The correlation between TP73 and surface markers of TIICs in HNSCCD8+ T cellCD8BT cell (general)CD3ECD2B cellCD79AMonocyteCSF1RTAMCD68IL10M1 macrophageIRF5PTGS2M2 macrophageVSIG4MS4A4ANeutrophilsITGAMCCR7Natural killer cellKIR2DL3KIR2DL4KIR3DL1KIR3DL2KIR3DL3KIR2DS4Dendritic cellHLA-DQB1HLA-DRAHLA-DPA1CD1CNRP1ITGAXTh1STAT4STAT1IFNGTNFTh2STAT6STAT5AIL13TfhIL21Th17IL17ATregCCR8STAT5BTGFB1T cell exhaustionCTLA4LAG3HAVCR2GZMB
Genes (42): HLA-DRA, HLA-DPA1, KIR3DL1, STAT5A, ITGAM, IL13, HAVCR2, KIR2DL3, TGFB1, STAT6, KIR3DL2, VSIG4, KIR3DL3, IRF5, STIM1, CCR8, KIR2DS4, KIR2DL4, CCR7, NRP1, CD8B, LAG3, CD3E, CD68, IFNG, IL17A, STAT5B, GZMB, CTLA4, ITGAX, STAT1, MS4A4A, STAT4, PTGS2, IL10, CD79A, CD2, TNF, CSF1R, CD1C, HLA-DQB1, IL21
